Source: Rummagene, which extracts columns of genes from supplementary tables. Genes are given as human symbols even where the study used another organism, and not in the table's order.

Genes (20): ADSL, ATP5PD, CS, EEF1B2, EIF3J, EIF5A, NDUFB9, NSDHL, PRDX2, PRDX3, PRPS1, RPL26, RPL30, RPL35A, RPS18, RPS21, RPS7, SCIN, SMS, TKT
Column: ioaf058.nxml-Table_1-ID

Genes (24): ATP5MF, COX7A2L, EIF2S2, EIF3J, GGPS1, GPX4, MT-ND5, NDUFAF4, PRDX4, RPL10A, RPL17, RPL18, RPL24, RPL3, RPL35, RPL35A, RPL7, RPS18, RPS23, RPS25, SUCLA2, TECR, UQCR10, UQCRB
Column: ioaf058.nxml-Table_2-Pathway

Genes (52): ADSL, ARPC3, ARPC4, ATP5F1D, ATP5MF, ATP5PD, ATP6V1A, CCT4, CD63, CIAPIN1, CLTB, CS, DBI, DLD, DNAJA1, EEF1B2, EIF3J, EIF5A, FUCA1, GNS, HINT1, HSP90AA1, LAMP1, MVP, NAP1L4, NDUFB9, NLRP9, NSDHL, PEBP1, PRDX2, PRDX3, PRPS1, RBMX, RPL26, RPL30, RPL35A, RPS18, RPS21, RPS7, RSL1D1, SCIN, SMS, SPCS1, SRSF3, SUCLA2, TGM2, TKT, TMSB4X, TMX2, UBE2L3, YWHAG, YWHAZ
Column: bor_supplemental_information_delayed_070824_ioaf058.docx-0-ID

Genes (63): ACP1, ARPP19, ATP6V1B1, ATP6V1E1, BCHE, BPNT1, CFL2, CLPP, CLPTM1, COTL1, DDT, EHD1, EIF4A2, EIF4A3, FADD, FECH, FKBP4, FTH1, FYN, GCAT, GET4, H1-1, H1-2, H1-3, HINT1, HMBS, HMGCR, IDH3B, KRT10, MAPK1, MYG1, NASP, NDUFB6, NUDT21, OARD1, ORM1, P2RX4, PABPN1, PFKL, PIK3R1, POLR2E, PRDX4, PRMT5, PSMB7, PYCR3, RAN, RPS3A, SAMM50, SEC13, SEPTIN2, SLC2A1, SND1, SOD2, TAF8, TSLIG1, TUBA1A, UBE2V1, UCHL1, VAMP3, VNN1, WASL, YWHAE, ZPR1
Column: bor_supplemental_information_delayed_070824_ioaf058.docx-1-ID

Genes (65): ACTN1, AK4, ALB, ANXA11, ARF4, ARPP19, ATP6V0A1, ATP6V1C1, ATXN10, AURKA, CDC50A, CDC5L, CHTOP, CIAPIN1, CLPP, COL1A1, COX6B1, CPNE1, DDT, DDX19A, DENR, DYNLL2, EIF3B, EIF3J, EMC7, FHIT, FTH1, H1-0, H1-1, H2AC20, HDAC1, HDHD2, HMBS, HMGB2, IDI1, KRT28, MARCKSL1, MESD, NAPA, NDUFB6, OARD1, OGDH, P2RX4, PPP1CB, PRKAR1A, PSMA1, PSMA6, PSMB3, PSMC2, RAB6B, RABEP2, RNF126, RPL13, RTN3, SFN, SH3GL1, SKP1, SLC25A11, SLC25A6, SNRPF, STT3A, TAF8, VDAC2, VPS29, VPS4B
Column: bor_supplemental_information_delayed_070824_ioaf058.docx-2-ID

Genes (18): AHCY, ATP5IF1, CIAPIN1, HSPB1, MFGE8, MVP, NARS1, NSDHL, PLS1, PRPS1, PUF60, RPL10A, RPL13A, RPL18, RPL35, RPS7, TGM2, ZP4
Column: bor_supplemental_information_delayed_070824_ioaf058.docx-3-ID

Genes (182): ACO1, ACTL6B, ADSS2, AHSG, AK4, AP2S1, APMAP, ARF4, ARHGAP29, ARPC1A, ARPC3, ARPC4, ASAH1, ATP5MF, ATP5PD, ATP6V1C1, ATP6V1D, ATXN10, BCS1L, CDC37, CDC50A, CLIC1, CLINT1, CLTA, CLTB, COL1A2, COX7A2L, CPNE1, CPT2, CS, CSTF2, CTH, DAG1, DARS1, DBI, DDX1, DDX19A, DHFR, DLAT, DLD, DNAJA1, DNM1L, DSC2, DYNLL2, EEF1A1, EEF1B2, EIF2S2, EIF3G, EIF3J, EIF5A, ERLIN2, F11R, FAU, FKBP1A, FN1, FUCA1, GBA1, GGPS1, GNS, GPX4, GRPEL1, HDAC1, HDDC2, HDGF, HINT1, HNRNPK, HSP90AA1, HSP90AB1, IDI1, ISOC1, KGD4, KRT14, KRT78, KRTCAP2, LAMP1, LGALS1, LTF, MAL2, MCM3, MFGE8, MGST3, MIF, MMAB, MRPS25, MSH2, MSN, MT-ND5, MTHFD1L, MVD, MVP, NAP1L4, NAPA, NASP, NDUFA11, NDUFAF4, NIFK, NPM1, NUDC, NUP93, PARL, PARP1, PCMT1, PCNA, PCYT2, PEBP1, PFDN2, PFDN4, PFN2, PHPT1, PLD3, PPP1CA, PRDX4, PRKAR2A, PSMA6, PSMB1, PSMC5, PSMC6, PTRH2, RAB18, RAB3C, RABAC1, RAD23B, RANBP1, RBMX, RENBP, RER1, RMDN1, RPL17, RPL24, RPL26, RPL3, RPL30, RPL35A, RPL7, RPS18, RPS23, RPS25, RPS7, RSL1D1, RTN3, SAE1, SCIN, SDHB, SEPTIN7, SH3GL1, SHMT2, SKP1, SLC25A11, SMS, SMU1, SNRPD1, SNRPD2, SNRPF, SNX5, SPCS1, SPNS1, SRSF3, SSB, STK25, STOML2, STT3A, SUCLA2, TECR, TGM2, TIMM21, TKT, TMSB4X, TMX1, TPP1, TRMT10C, TUBA1A, TXNRD1, UBE2L3, UQCR10, UQCRB, VDAC2, VDAC3, VPS28, VPS35, YARS1, YWHAG, YWHAZ
Column: bor_supplemental_information_delayed_070824_ioaf058.docx-4-ID

Genes (47): ACP1, APOD, ARPP19, ATP5MF, ATP6V1E1, BCHE, BLVRB, BPNT1, CIAPIN1, COTL1, CPT2, CSTF2, EEF1A1, FAU, FTH1, FYN, GCAT, HINT1, KRT14, LAMP1, MFGE8, MGST3, MMAB, MT-ND5, MVP, NAPA, NARS1, NASP, PFDN2, POLR2E, PRDX4, PRPS1, RPL7, RPS25, RPS7, RPSA, SAMM50, SND1, SOD2, TGM2, TUBA1A, UCHL1, VDAC1, VDAC2, VDAC3, VMP1, YWHAE
Column: bor_supplemental_information_delayed_070824_ioaf058.docx-5-ID

Paper: PMC12191644
